Paper: PMC4653304 (part 1 of 3)
Source: Rummagene, which extracts columns of genes from supplementary tables. Genes are given as human symbols even where the study used another organism, and not in the table's order.

Column: DataSheet14.XLS-Supplement_15_mRNAs-GeneSymbol
Caption: “2” reaction vs. its respective clinical forms [R2 vs. (BL + LL)], 25 mRNAs (**15**)  Click here for additional data file
Genes (1151): HLA-DRB1, ENHO, CCM2, SMCO4, TNFRSF25, VAMP5, NICOL1, IFIT5, GRB7, FA2H, SECTM1, PTPN3, ZNF750, CD3G, TLE2, MFAP3L, LY86, IL15, TTYH3, PRDX2, WDFY4, REC8, EML2, ZEB2, AP1S2, SLC35F2, LRRC1, ELMO1, KCNE3, STAT2, EVI2A, UBA7, GIMAP7, SLC25A23, FOXC1, MMP19, RASSF2, RALGPS1, EPB41L4B, RAC3, BMP4, GPRASP2, EPN2, ADGRB1, IL7R, LGALSL, FKBP11, CHN2, PTX3, SLC2A5, ARHGEF4, DOCK4, RESF1, NR2F6, ARHGAP15, P2RY8, BLM, CNOT12, STEAP3, BAP1, TMEM45A, AJUBA, IFITM3, IRF7, HLA-DRB4, SDC4, CLDN1, OTULINL, TMEM237, HSD11B2, PAK1, RHOQ, OASL, KLF4, RIPK4, PPP1R13L, SIPA1, GIMAP1, CALHM6, PACC1, CTNND1, ARHGAP9, TNFRSF10B, SAMD9L, VSIG10L, PARD3, PCED1B, IL32, TPK1, DRD4, TGFB1, CD37, AGPS, FANCE, LPIN3, PIP4K2A, PALM, ADAM8, SELPLG, FDFT1, CCDC120, BCAT2, TFAP2C, MLKL, PLCG2, SNX10, SACK1G, RASSF7, GULP1, TPD52, SPI1, FOXQ1, SERTAD4, STXBP6, CD83, TBC1D1, SLC8A1, IFIH1, NABP1, BATF, FCN1, DHCR7, HIP1R, CYB5A, CYB5R4, DGCR2, CSGALNACT2, ANKRD44, GPSM1, INPP5A, CNPY3, DOCK10, TNS4, CA13, DENND2C, NMNAT3, IFFO2, HLA-DPA1, MGAT4A, TNNI2, FMNL2, CYB5R2, RGS19, PTPRN2, SPOCK2, PCDH1, SCNN1A, IFI6, DRAM1, PRR15L, MMP28, IRF8, ADGRG1, PPT1, NPNT, BCAT1, PERP, LYSMD2, TUFT1, ARHGAP18, WIPF1, NPC2, GK, HOXA9, TRPV2, RHOH, PLEKHH3, LIN7B, TG, LRATD2, RETSAT, ULK4, TPP1, MAP3K6, SEC24D, SPTLC3, CD68, KLHL5, RAB32, CCND3, KCNK5, FASN, MAPT, NXPH4, ME1, CDS2, SUSD2, GIMAP4, HDAC5, PTPN18, LSS, ANO1, TLR2, SOD2, SPIRE2, KDF1, COL7A1, FAM174A, C17orf107, CD40LG, ROCK1, CSNK2A2, PLCB2, HOXA6, LHFPL2, ENTREP1, TMEM176B, HLA-A, ARID5A, CD40, CKB, VOPP1, TNNT1, GSTM2, LAMA5, BCL7A, TCP11L1, SPTBN2, KCNK1, ZSCAN18, MCUB, RGL1, CHIT1, CTSC, ATP8B1, TMEM121B, GRAMD2B, ENDOD1, BCL11A, PDZD2, CTTN, CAMKK1, B3GNT7, HEBP2, LARGE2, CNN1, MATN2, TCEA3, HAPLN3, CYBC1, WARS1, YBX2, ALOX5AP, CIMAP1B, SP6, CLMB, COBL, ADAP2, LMNB1, STARD3NL, HSPB8, PARP9, HLA-F, DPH3, LCP2, ZNF219, NEBL, DLG3, TBC1D10C, TSPAN33, C16orf54, GBP4, RNF213, ZDHHC11, CCDC167, AACS, PTPRJ, TACC3, ARHGEF19, PTPN13, RAB31, SELL, MYBL1, ITGB2, MST1R, PLEKHA5, TMEM52, C14orf132, DOCK8, FXYD5, KCNMB4, NR1D1, HLA-DMB, TEAD3, PSAT1, SLC46A1, MR1, RPS6KA1, ATP11C, CMPK2, AMOTL1, ARHGEF26, OAS2, TXNDC5, APOL2, PTPRU, ZNF462, MMP9, HSPA1B, RMND5A, FMNL3, SMO, SDC1, SH3GLB2, APCDD1, ICAM2, TRIM22, PIK3CD, IFI44, AP1M2, CYTIP, TCFL5, COL9A3, CDS1, PHLDB3, TECR, IRS1, TAGAP, AIF1, BSPRY, SLC12A2, PNPLA3, VSIG10, SLC20A1, LY96, STOX2, BST2, GPC1, BMP7, SLC29A3, NUMA1, FAM234B, CCND1, TYRO3, ABHD3, FUOM, IKBIP, GAREM1, GBP2, FOXN2, PLEKHB2, LAMC3, GNAI2, SHMT1, DGAT2, OPLAH, MX1, ARHGAP30, GPR160, BAIAP2L1, ZNF770, RASAL3, PIK3C2B, TMSB10, COBLL1, IFI16, NCEH1, TANC1, NFKBIE, HLA-DQA1, SEMA4G, DOCK6, OAS3, PREX1, SUN1, RXRA, RAB27A, M6PR, ZYX, BCL2A1, KCTD15, DEGS2, EFNA1, FKBP15, PXMP4, DLX5, ATP6V1C1, HLA-DOA, SSH2, RNF43, LYPD3, EPHX3, IFI30, ACACA, RHBDL2, LYN, PGAP6, MAPRE1, SMAP2, SCEL, JUP, MYO6, P3H2, SIRPA, TMEM63C, SP110, CKLF, MANSC1, HCST, TSPAN10, CMTM7, ITGAL, EPHA4, FMNL1, ELOVL4, JAK2, CSK, HHEX, FZD6, PMVK, AHNAK2, MAPK13, PECR, RAB40C, C1orf21, ZDHHC9, PTGER4, ACSL5, EPHB6, HLA-DRB5, MCF2L, HOOK1, LCE1C, CNKSR1, FUCA2, STAT1, P2RY6, ADAP1, CELSR1, BMP2, ARHGAP32, PLAAT4, PSMB10, AXIN2, TPPP, LAPTM5, ADAM19, FAXDC2, RIPOR2, LAP3, KCNE4, CD300E, DHRS11, CD302, MSMO1, FTHL17, CIAO2A, NDRG4, DUSP14, ARHGEF37, RGS10, TACSTD2, DOK3, RCBTB2, CDC42SE2, FBXO27, GOLGA6L10, BTN2A2, SLFN11, UCP2, POU3F1, PLCXD1, PLEKHA1, EPHX2, MTFP1, MPZL3, SPMIP6, BIRC3, CTSV, LRP4, IFI27, CAP1, MIB2, FBXO17, ME2, PPP1R14C, TBX1, SAMHD1, PXMP2, AFDN, SAMD4A, FYB1, UBE2D1, TNFAIP3, CYP4F8, NMI, ICAM3, STAC3, BATF3, SLC1A3, GSDMD, LCK, TNFSF10, OSCAR, CTSB, PLEKHO1, PARD6G, LGALS9C, AR, KCNQ1, TLCD3A, C1QTNF12, IRF1, GLIS1, TIMP1, ANK3, ZNF658, ADAMTS4, HLA-DPB1, ALPK1, NLRC5, DENND3, WFDC3, PRXL2A, ACTB, RORA, PTGER2, RILPL2, RELB, CPPED1, RASGRP2, PARP14, IFI44L, DAB2IP, DVL1, HNMT, RDH13, VAV1, NAGA, LCE1A, SCML4, SLAMF7, SLC25A19, PPP2R3C, PPP1R16A, MEI1, TSKU, CERS4, SOCS1, F3, CD2, PANK1, STK17B, TMEM97, TAPBP, ELOVL6, MIA2, CTNNBIP1, PIM2, GCNT1, PTPRC, SUSD3, GASK1B, ASIC4, ZC3HAV1L, DAG1, ANXA8L1, CREB3L4, AIF1L, TRAF3IP3, JAG2, CHADL, CHN1, GRHL1, TMEM154, USP54, CMTM4, TLR4, SNX8, ARPC5, IL10RA, SLC6A9, CLDN4, CXCL16, SGTB, GSTO1, CD47, CD52, DENND5A, CASP1, TRIM45, ORAI2, CELF2, PSME1, RASSF4, MT2A, ALDH3A2, RCSD1, NDRG2, DOCK11, TEF, MBOAT2, SEMA3F, CD63, PSMB8, SLC7A7, GABRE, UNG, ITGA4, PIK3CG, TAP1, TMEM125, FCGR2A, ARHGDIB, PIGZ, AKT3, SPECC1, HOOK2, PEDS1, PITPNM3, MAPKBP1, APH1B, OBSL1, DSP, FGD3, INSYN1, JAML, B2M, BOK, UNC93B1, NUP210, ANGEL1, DEGS1, SACK1H, KLK5, GALM, TET1, RAC2, SP5, ADAM10, TMEM134, ZNFX1, CACNB3, GMFG, HR, TMEM35B, TYMP, SH2B3, HSD17B11, BICDL2, MAL2, EMP2, NLRC3, RHOD, GNG12, ABL2, ACSS2, SCO2, COTL1, AGTPBP1, CARD8, FAM180B, BRME1, NSDHL, MEGF9, TPD52L1, CTSO, HLA-C, SASH3, DNASE1L1, GAS6, TRANK1, ECHDC2, ALOX15B, INAVA, LDAF1, LANCL1, HSPA2, DNAJB2, TUBA4A, IGSF9, CIITA, TRIM14, NEK6, IGLL1, MAB21L4, OVOL2, DOK4, S1PR4, PPP1R13B, CYBA, DNAJA4, NDFIP2, LRRC8C, HOXA3, ULK1, OTX1, MSN, GAL, CELSR2, HOXA7, CARD6, DTX3L, CD53, FCHSD2, FADS2, ST3GAL1, C3AR1, CCDC88A, GBP1, ISG20, HLA-DQB1, SP100, CMTM3, LOXL3, LTB, JCHAIN, HMGCR, PLEKHG5, SH2D2A, NCF1, C3, RHOG, DDX60L, MFNG, IRX5, TMC6, LGALS9, IKZF1, ZNF793, FBXO6, PLXND1, TNFRSF14, ARHGAP5, MPST, P2RX4, PPT2, PLAUR, CCDC3, MCOLN3, IL4I1, CFAP70, ST8SIA4, ESRP2, IRX3, BID, SLA, ACOX2, RERG, RNF130, ZFYVE21, TUBB4B, ATL1, PLCL2, CRYBG2, TAP2, RAI2, KLRG1, AKAP7, LDOC1, SYNGR1, CPVL, BDH1, PLEKHO2, ATL2, DISC1, TRPM2, STING1, BMP2K, HS3ST3B1, GZMA, CNTNAP3B, FUT4, MNMIP1, ARRB2, ALDH3B1, TNS3, ACOT9, SYTL1, EGFR, GIMAP2, ID4, CGN, JAK3, NMU, TSPAN8, IRF9, PLXNB1, TLCD1, FCER1G, C1orf54, MARCKS, CALM3, ZNRF3, CYRIB, RFX5, DOK7, GNG10, PDE4DIP, HLA-DRB3, EFNB2, ASAP3, RUNX1, SLC2A1, MTMR11, ABLIM1, SYK, LPXN, ZNF101, SLC6A8, MVK, RADIL, TMEM176A, PON3, IFNAR2, COL4A5, SH3D19, INPP5D, PRKCZ, CD33, CYP2J2, ACOT8, HLA-G, KLK1, ATP7A, THRA, RNASET2, NTRK3, SLC2A14, PDE4B, MVD, KLC3, ARPC1B, SERPINB1, PPP2R3A, DHCR24, FGFR2, FTH1, ARHGAP25, SERHL2, HADH, IL20RB, TMEM61, TMC8, SLC2A6, IL17D, DAAM1, EXPH5, ACAD8, HLA-DRA, APOL1, PARD6B, NCKAP1, CANX, NTN1, PTPN6, PPL, GPSM3, TNNC1, SPINT1, KLF5, FTL, TYSND1, C2CD2, OVOL1, SLC36A1, UBD, RTP4, HSPB1, IL15RA, CASP5, IL2RG, TNFAIP8, HLA-E, CDC50B, GIMAP6, TMEM229B, ERBB2, TACC2, APOBEC3G, YOD1, CARD10, KRT6A, GLA, SNX21, PTPN7, ATM, KRT73, BASP1, MMAB, TNFRSF6B, EGFL8, EPS8L2, APBB1IP, RELT, PRKCB, LIPA, PRXL2C, FBXL16, MPP1, PLS3, PTPRE, PTPN14, GNS, CXCR4, C1R, PAWR, TM7SF2, FGR, EEF2K, FAM131A, CD14, CYRIA, SMCHD1, MT1F, SGK1, MICAL1, RLIG1, CYFIP2, ARHGAP45, SH3YL1, VNN2, HOXA5, KLHL25, FOLR1, SMPD3, CD109, HCLS1, EHBP1L1, PRSS8, LAMB3, LRRC8E, GLUL, LAIR1, AKR1B10, ARHGEF5, GYG1, PSME2, UCN2, CORO1A, IFIT2, SDCBP, CTAGE4, SRGN, CD74, PHGDH, LGMN, DPYD, NNAT, SORBS2, SUSD1, NSG1, MAP7, CD3D, BCL3, UPP1, GPC2, PGAP2, CD6, NOL3, MAP2, TBXAS1, JMJD7, PCGF5, CRAT, EPCAM, MEIS1, TEP1, DDR1, CTDSPL, DMD, KANK1, SPDEF, SDSL, PKP3, KRT9, PAPSS2, SLC43A2, PDLIM2, ZMYND15, TST, LITAF, LCP1, GATA3, FLI1, TNFRSF8, ACAD9, E2F3, PLA2G12A, KIFC2, MTHFD2, LLGL2, SLC15A3, IL17RA, GIMAP5, CCL2, HENMT1, TOR4A, COL4A6, GRAMD1C, MARVELD2, MYD88, IL27RA, ISG15, NNMT, LAMA3, ARHGAP4, MID2, SEMA3B, DOK1, HOXC6, GP1BB, CD48, PVRIG, SPNS2, MACROD1, BAIAP2, FZD7, EPHB3, CORO7, MFSD1, GRK6, BTBD3, MYO1F, VMA21, PPP1R18, CXorf65, PGRMC2, SKAP1, DMTN, HCN3, MVP, GTF2IRD1, PAQR6, SH3TC1, PHTF1, CTSZ, FNBP1L, LPIN2, DENND1C, MX2, FAM78A, UBE2L6, CYBB, RAB8B, GLIPR2, APOL6, RNF208, BTN3A2, IGF2BP3, NFIB, CASZ1, ICAM1, SULT2B1, HLA-B, RASAL1, RARG, IRX4, EMILIN2, ELOVL1, BRI3, GZMB, IGLL5, RHPN2, AHDC1, SOWAHD, TNFAIP2, TIGAR, TTYH1, EVL, MCTP1, ANXA2R, GPX1, DLK2, CGAS, SYTL3, TMEM254, PCDHB11, EFNA4, PTPRF, CD27, HMGCS1, AADACL3, SEMA3D, C1S, ANKH, RGS16, GCA, TNC, MZB1, CLDN3, VIPR1, PKIA, NGEF, ANO9, PGAP4, PLEKHG2, RAB29, ARHGEF28, AKR1B1, ACAT2, ERBB3, EPN3, IFI35, IGFLR1, DNMBP, SEL1L3, MAP3K9, RARRES1, IFNLR1, SOCS3, NLRP3, ZC3HAV1, DCT, PARP8, TRIM2, C1orf116, ALOX5, WNT3, GJA1, PARP12, HLA-DMA, EMP3, SLC16A3, RNF141, DLG5, GCH1, RAD51AP1, EPS8L1, SCD5, ZNF267, XAF1, ADA2, IFIT3, SAT1, IFITM1, TCIRG1, MST1, CEP170B, EN1, PTPN21, LRIG3, SP140, PSMB9, SERPINB5, ABTB2, GNAI1, ZNF395, SPIB, SLC25A10, MFSD2A, MICAL2, EPB41L3, ATP6V1B2, IPPK, WNK2, GMIP, TRABD2A, TCEAL2, NHSL3, CYB561D2

Column: Table3.XLS-Supplement_17_mRNAs-Unnamed_3
Caption: which play roles in Leukocyte Extravasation Signaling, MSP-RON Signaling Pathway, Glioma Invasiveness Signaling and IL-**17**  Click here for additional data file
Genes (16): PLAUR, SLC16A3, CLDN1, PPP1R14C, DGAT2, TIMP1, ALOX5, IL17RA, BCAT1, DEFB1, KLK1, BMP7, NCF1, ITGB2, NGEF, F2RL1

Column: DataSheet6.XLS-Supplement_7_mRNAs-GeneSymbol
Caption: Click here for additional data file
Genes (929): GLIPR2, APOBEC3G, ADCY7, SIGLEC15, PARP8, GPC1, ERBB3, RAB40C, BAIAP2, C16orf54, HLA-E, PREX1, CTNND1, C1orf21, CTSC, RAB25, ARHGAP4, RESF1, RAB31, CASP1, ARHGEF5, BMP2K, RABGAP1L, SUSD3, LIPA, TNNI2, PTPRF, JAML, TAP1, PARP12, CD109, INAVA, TBC1D1, GRHL1, TLCD1, PRKCZ, APOBEC3C, MVK, RADIL, TPP1, ITGA7, ACOT8, ANXA6, PLEKHH3, ADGRB1, IGF2, AACS, GSTM3, CD52, DDX60L, CRLF1, ESRP2, AQP3, ARPC1B, ACP5, LY86, RAB27A, ORAI2, ABTB2, CYFIP2, LCK, FCN1, KANK1, HILPDA, PGRMC1, NAGA, OSBPL7, AOC3, MZB1, PSMB9, LYPD3, RGS19, ADAP1, STAT1, IFITM1, PTPRJ, SLC20A1, WARS1, ASS1, PTK6, TMSB10, APOL6, SCML4, CBLN3, RGS16, ENTREP1, MDFI, SPOCK2, GIMAP7, TOR4A, RNF213, GPM6B, STEAP3, UNC5B, TRANK1, PHTF1, VNN2, COBLL1, CORO7, PRXL2B, TMEM91, TMEM45A, BID, ERBB2, LIMK1, FGFBP1, COBL, KRT80, MPZL2, TUBB8, TM7SF2, EPHB3, SAMD4A, PLPP2, PTPRU, DNAJB2, IFI35, BSPRY, BDH1, EPN3, CYTIP, HLA-DRB4, FAXDC2, IRX2, PKP3, ANKRD44, HDAC5, C1orf116, SMCHD1, HLA-G, ABHD5, TOX2, TMEM125, GPX1, SPRR1A, RIPOR2, RELB, GABRE, CYBA, MPP1, RAB37, IL15, CD33, WNK2, ARHGEF37, LGALS9C, PAPSS2, TCL1A, CYB5R4, LLGL2, CTSZ, TCIRG1, CLDN4, FA2H, PLEKHO1, SPIB, B3GNT7, UBA7, NDRG2, STAT2, GSDMD, IFI16, ST3GAL1, SDSL, KLK1, RNF130, CD2, APOBEC3F, INHBB, SIPA1, LAMC3, SH3YL1, FBXO17, SLC2A6, TLR2, SCO2, IL7R, BTN2A2, APBB1IP, LOXL3, HOXC6, PRKACB, HLA-C, FGR, SHMT1, CGAS, SLC17A9, IL27RA, ICAM3, DENND2D, MLKL, MARCHF3, RAB29, DOK3, SLFN11, MMP14, OBSL1, PCED1B, HADH, PLAAT4, LHFPL2, CHADL, TEP1, SLC15A1, AJUBA, MT1F, PPP1R18, GBP1, SP140, TRIM45, NCF1, FCGR2A, CRIP2, PECR, GIMAP5, ADAM19, PIGZ, MCUB, BMF, TACC2, CIRSR, SASH3, SPECC1, OPLAH, KDF1, E2F3, PLAUR, LCP1, IL2RG, SH2B3, GBP3, SOWAHD, TPPP, AADACL3, PLEKHO2, ELOVL4, EMP2, KLK6, ARHGEF19, FADS2, TYRO3, PTPN7, ZDHHC11, BIRC3, ZC3HAV1L, SRD5A1, ACSL1, ATP2C2, RTP4, USP54, SELPLG, NHSL3, GIMAP4, ALOX5, PAG1, WIPF1, SEMA3F, INPP4B, PAK1, MYBL1, SLAMF7, IKZF1, DLK2, MAL2, KIF17, ACACA, PDZD2, ARHGAP45, CRYBG2, PTPRC, DENND1C, AHNAK2, PHLDA2, SH2D2A, INSYN1, CCDC3, CNTRL, COL9A3, TNFSF10, DHCR7, TECR, ITGB2, ISG20, CD83, GZMA, C14orf132, CBLB, PCGF5, IGSF9, TSPAN33, PLXNB1, FBXO6, ACAD8, PMVK, GMFG, STAC3, FMNL2, HENMT1, TUBB2A, CD40, F3, BTBD3, NGEF, IFIT2, GJB2, SLA, RHOD, SNX21, HOXA9, PVRIG, PSME1, SCNN1A, HLA-B, GPR87, ZSCAN18, REC8, RIMBP3, INPP5D, NNAT, PIK3CD, HLA-DMB, MMP9, KCNE3, NDC80, SH3TC1, CDC50B, IL17RA, BOK, ME1, STXBP6, MEI1, IL4I1, OAS3, SP110, SLF1, ST8SIA4, SELL, CST3, TSPAN6, HCLS1, OSCAR, HLA-DRA, ARHGEF16, RAB17, ACSL5, LPIN2, PEDS1, ICAM2, PPP1R3C, P2RX4, FXYD5, HLA-DRB3, CNTNAP3B, LAP3, ELMO1, ACACB, ALDH3A2, STING1, FGD3, FMNL3, IGFLR1, TRIM14, TACSTD2, SARDH, RASAL3, CD27, FAM131A, CTNNBIP1, RBP1, CGN, OVOL2, ADSS1, BNC1, TUBB4B, TRAF5, RHOV, COTL1, ALOX5AP, MX2, NLRC5, TNS3, EPS8L2, RILPL2, GPC6, ARHGAP30, CDC42SE2, LYSMD2, PTGER2, GALM, EGFR, OTULINL, CMTM4, FHOD3, MX1, MAPK13, RNF43, PLCB2, FUOM, ATP9A, PIP4K2A, ANGEL1, SIGIRR, DHRS11, KRT9, SLC9A7, IFFO1, CMPK2, LTB, DRAM1, IFI27, LSS, VAV1, DISC1, LITAF, CPVL, TMEM61, CYP27C1, TAPBP, PARP14, CYBC1, CD19, UBD, MYO1F, TFAP2C, TMEM176B, FERMT1, GSTA4, IFI44, CD3D, CCDC88A, TPK1, ICAM1, EPN2, PSME2, NCEH1, TRAF3IP3, RAC2, PTGER4, NLRP3, NMI, ARL4D, MTFP1, SOCS1, RFTN1, ARHGAP25, AIF1, GHR, PLEKHG2, SLC25A19, NOL3, MSMO1, PIK3CG, TMEM254, SYNGR3, LGR4, HLA-DOA, NR1H3, ULK4, GULP1, CCDC167, PACC1, NDFIP2, CCDC88C, SLC2A1, BAP1, UPP1, SMAP2, HAPLN3, SPI1, TAP2, RFX2, SP6, TENT5C, TMEM237, SPTBN2, FNBP1, KRT83, YBX2, FAM78A, CASZ1, PDGFA, GNG10, GIT2, TLCD3A, HS3ST3B1, SLC16A3, AP1M2, JCHAIN, CYP4F8, NICOL1, TACC3, ARHGDIB, ZNF101, MGST1, SKAP1, PARD6B, ANXA3, P2RY2, LYN, FLI1, ASIC4, SLC7A7, LGALS9, NCKAP1, PDE4DIP, KLF12, MAN2B1, MCTP1, LMNB1, ANXA2R, NRARP, WDFY4, CLEC2D, IFIT3, HOXA5, CAV2, OASL, C1R, GSTO1, OAS2, IRF1, EMILIN2, EVI2A, JAK2, BATF, CD47, IL10RA, FAM174A, STOX2, ACOX2, APOL1, MAOA, HLA-F, PCDH1, DHCR24, C2CD2, RASGRP3, IFFO2, TMC8, NFKBIE, ITGB7, HLA-DRB1, PTPN6, ECHDC3, STK4, ARHGEF26, ATF7IP2, LARGE2, BASP1, MAB21L4, FASN, VSIG10L, TRPV2, RAI2, SPACA6, LTB4R, PNPLA3, GJA1, CXorf65, CD3G, EFNA1, ITGAL, ACTB, TBC1D31, KLHL5, FUCA1, PTPN21, EFR3B, RASGRP1, BICDL2, CD48, CHN1, ARHGAP15, CD79A, TBC1D9, TTYH1, STAG3, RFX5, PAQR6, CD53, PGGHG, TGFB1, ITGA4, ZNF267, SLC1A3, MFAP3L, MMP28, MYD88, GPR68, P2RY6, CHIT1, ZNF415, SERTAD4, PPT1, CYB5R2, RASGRP2, FCER1G, PDLIM2, DENND2C, KCNMB4, MICAL1, TMEM176A, TG, SRGN, CLMP, CAMKK1, JAK3, AGTPBP1, EPB41L4B, CYP27A1, NXPH4, SACK1H, BCL2L11, FUT4, HYKK, HLA-DQA1, KCTD15, PANK1, PXMP2, C3, HLA-DRB5, CD37, TCF7, CARD10, FTH1, RUNX1, TMEM229B, TANC1, FTHL17, ATP8B1, CD68, CD40LG, IFI30, CCL2, DEFB1, MARVELD2, CYRIB, UCP2, CALM3, LAT, LPXN, PRXL2A, SCRN2, CD14, STARD3NL, ARHGAP9, FNBP1L, CPPED1, KRT17, CTSV, CNKSR1, TNFAIP8, ZEB2, ARID5A, CMTM7, RCSD1, S1PR4, SLC15A3, SLC2A14, PRDX2, GAREM1, MYO7A, IFNAR2, CCDC88B, RAB33A, LCP2, AKR1B1, KCNMA1, CXCR4, GIMAP6, SEPTIN6, VOPP1, IRF7, HMGCS1, RDH13, IFIH1, RGL1, AIF1L, FAM234B, HLA-DPB1, GNS, ZNFX1, BTN3A2, ST8SIA1, P2RY8, NDRG4, XAF1, ACSS2, NUP210, MNMIP1, CARD14, ISG15, BATF3, TNFAIP3, DDR1, PGAP1, CKMT1A, CKB, SUSD1, EPB41L3, COL7A1, HLA-DPA1, ZNF750, IGLL1, PRSS8, ST6GAL1, FBXL16, TMEM97, CIITA, GASK1B, PSAP, TRABD2A, TMC6, WFDC3, ZNF671, DOK1, CA13, NADK, GPSM3, TIGAR, KCTD1, PPP1R16B, EPS8L1, RASAL1, DGAT2, GZMB, TST, RELT, PNPLA2, CSK, CMTM3, CHN2, GIMAP1, SOD2, PGAP4, FOXN2, SDC1, PRKCB, FLT3LG, CALHM6, SLC2A5, UBE2L6, PSMB10, TYMP, HLA-DOB, CLMB, NABP1, IMPA2, RGS10, MBP, HCST, FMNL1, SEMA4C, GAS6, SP100, TXLNB, HLA-A, RIPK4, CAPG, CIAO2A, FKBP11, SPNS3, SPATA13, PLCG2, FTL, ADCY6, ANK3, B3GNT5, NEBL, CSPG4, IL15RA, UBE2D1, CKLF, GMIP, CORO1A, TRIM22, CD6, ZC3HAV1, TNFRSF6B, TNFAIP2, LY96, SAT1, AP1S2, IRF9, RNASET2, CD74, ATM, ELOVL1, LMO1, TNFRSF14, FGFR2, CRAT, APMAP, SMCO4, MFNG, SGPP2, ARL4C, C1QTNF12, SLC19A2, ADA2, HLA-DMA, CEP85L, PROM2, MTURN, CYRIA, ADGRA3, CDH13, GPT2, GIMAP2, MET, SERPINB1, BST2, STK17B, LRATD1, CDS1, SPMIP6, ARHGAP22, FCHSD2, ADAM8, EFNB2, TRPM2, FYB1, CYB5A, GBP4, PHGDH, RAB8B, SLC29A3, B2M, TAGAP, STK10, SAMD9L, NLRC3, BCAT1, LRATD2, DTX3L, BLM, DOCK10, TARP, PARP9, C1orf54, AMOTL1, HLA-DQB1, PXMP4, EVL, NSDHL, PSMB8, HSPB8, PSAT1, LRRC8E, KRT14, NDST1, CYBB, SMPD3, IFI6, VAMP5, JAG2, IGF2BP3, IFI44L, PLCL2, APOL2, MCF2L, SEMA4D, LAPTM5, IL32, TUFT1, HSD17B11, IRX4, PALM, TMEM79, CTSH, CIMAP1B, ADGRG1, ZDHHC9, PON3, RETSAT, ARRB2, SRC, MVD, LAIR1, PIM2, RASSF2, CCND3, RHOH, COL4A6, CTSB, SYNGR1, CERS4, CDH1, HOXA7, FOXC1, GBP2, DOCK8, NEK6, IRS1, TNFRSF10B, KLRG1, SPIRE2, CARD8, UNC93B1, SEL1L3, RNF141, SMAGP, MGAT4A, ID4, PITPNM3, RASSF4, TLE2, SLC27A4, CIDEC, SH3GLB2, FJX1, RUNX3, IRF8, MANSC1, SNX10, C1S, SECTM1, IGLL5, TIMP1, PDE4B, MAPT, TBC1D10C, RTN1, SYK, HOXA3, DPYD, ACAD9, TBXAS1, PEX11A

Column: DataSheet1.XLSX-Supplement_2_mRNAs-GeneSymbol
Caption: healthy controls [(TT + BT + BB + BL + LL + R1 + R**2**]  Click here for additional data file
Genes (1562): TSPAN8, LCP2, YOD1, KRTAP5-2, CYP27A1, A2M, DMTN, CLEC2D, SLC16A3, AR, NR1D1, REC8, CTNNBIP1, FLT3LG, KRTAP5-4, NDRG2, CYRIA, LIPA, HPS1, SDSL, ABL2, NT5DC2, LAIR1, UBD, IRS1, CAPG, HLA-DPB1, ZNF671, TANC1, RMND5A, PON3, CD52, TAP2, ZC3HAV1, TMEM45B, GPX1, MAP2, GIMAP7, GBP1, PLCXD1, CNPY3, ACOX2, DDX60L, CSK, TMEM52, SARDH, CORO1A, SUN1, RASGRP1, INPP5D, SAMD9L, DMD, LMO1, LAPTM5, GRB7, AZGP1, LDOC1, SCPEP1, IL2RG, PLA2G4C, CDC50B, LCE1C, EFNA1, BAP1, TJP1, ARPC5, SLC44A3, RASSF2, C19orf33, WHR1, DOCK4, SH3YL1, FUCA2, ARPC1B, ELL3, CTSC, ABHD5, MEI1, PTPRC, SLC8A1, ADA2, CSPG4, CD14, TPPP, SOD2, CALM3, GLIPR2, LIN7B, HOXA7, SLCO4A1, PCDH1, MVD, IRF8, AHNAK, RCSD1, ACSS3, IL15RA, GJA1, ASAH1, ARHGAP18, ASS1, LAT, LDAF1, EFNA4, IKZF1, TACC3, TBX1, IL1RN, S100A14, RAB29, GRAMD2B, PKP3, EFR3B, NMNAT3, TMEM154, TPD52L1, DAAM1, GSTA4, ADAMTS4, CYB561A3, SPINT1, SEMA4G, CD48, HLA-DRB5, TBC1D1, CSNK2A2, PSMB8, ZNF415, KCNK5, CD3G, HOXC6, HLA-DRB1, PROM2, ZNF770, TSPAN6, PARP8, GULP1, FERMT1, CD40, RARG, EPOP, INPP5A, MST1R, PLEKHO1, GPC1, TMC8, CYB561D2, HLA-DRB4, WDFY4, IRX3, IFI6, VPS13C, TRABD2A, MLKL, ACSL1, IKBIP, PRKACB, DRAM1, AKR1B1, VASH1, SCO2, ULK1, PPP1R16A, MFSD1, NIPAL4, RBP1, GOLGA6L10, ACSS2, TNFAIP8, COL7A1, TOX2, CDS1, MAPRE1, ENHO, MYO6, RXRA, RGS10, SLC2A1, PSAP, SAMD4A, TGFB1, GSTM2, BCL2A1, RETSAT, COL4A5, STAG3, RCBTB2, TMEM134, TSPAN33, SMPD3, MARCKS, PAQR6, CD6, PLEKHG5, AP1S2, CIRSR, SUSD3, MYO9B, SLC15A3, RBP4, RNASET2, ZFYVE21, GALM, LRRC8E, CA13, KRT73, PTGS1, SDCBP, FTHL17, TTYH3, EPS8L1, TFRC, RADIL, LEF1, GZMA, IRX2, VNN2, APOL6, BRI3, SORBS2, SYNM, VSNL1, DHX58, MAL2, FUT4, UBE2L6, CD63, NPR3, MBP, SPIRE2, RLIG1, IFFO1, KCNE4, CLMN, ADCY6, PDZD2, FOXC1, RIPOR2, ARL4D, CDS2, CASP5, PLCL2, STXBP6, NGEF, APOL1, TNFAIP3, RAI2, MT1X, SLC24A3, YBX2, DOCK11, B3GNT3, NADK, APOBEC3G, ITGB7, SAT1, MIB2, CYBC1, MICAL2, RUNX3, HOXA3, CANX, BCL2L11, CCND3, IFITM3, GNAI1, NTN1, IRAK2, KRT80, RAB5C, LLGL2, MX1, KCNQ1, H4C11, SLC43A2, HSPB1, GBP2, SEL1L3, MMP9, ISG15, PARP14, TRIM2, LCP1, CDH1, SPTLC3, DEFB1, FOLR1, LAD1, SCNN1A, ELOVL6, PERP, LIMK1, USP54, APOBEC3C, HSPA1B, CCM2, EXPH5, PHLDB3, PPL, MAPT, KLC3, PAPSS2, SGK1, SYK, CLDN4, F3, SGTB, GLUL, ADGRA3, ACACB, HILPDA, ABTB2, SGPP2, CXorf65, REEP6, HLA-DQA1, SAMHD1, CTDSPL, BMP2, LANCL1, PLEKHA1, RHPN2, CHADL, TG, IRF9, TNC, GPC2, CHN2, DLK2, GRHL1, DENND5A, DNMBP, SASH3, DPYD, RHOQ, GPRASP2, RNF141, C3orf52, LPIN2, CD19, C1orf116, IFFO2, SPDEF, LAMA5, DEGS1, PSME1, ESRP2, NDRG4, PANK1, TUBB4B, CXCR4, SPNS2, BATF3, CDH13, TXLNB, TUBB8, SELL, HMGCS1, PPP2R3C, LRP4, ELOVL1, ALOX15B, CCND1, EMILIN2, SLC25A10, RNF208, NMU, SOCS1, ARHGAP4, TEF, KLK8, IFI30, EEF2K, SEMA4D, LY6K, FZD7, GIMAP2, BDH1, PGAP1, MDFI, GSDMD, RTN1, NNMT, BMP7, FYB1, LYSMD2, MFNG, DOK4, SLC12A2, BOK, CD74, SPTBN2, PTPRU, NAGA, MYD88, TMEM91, IFIH1, PLAU, GNG10, WNT6, RALGPS1, ADIRF, TCEA3, NXPH4, PTPN3, UNC93B1, NICOL1, MT2A, DOCK8, FLI1, DMKN, KLF5, TOR4A, PIK3CD, C3, TMEM121B, ARHGAP30, ST6GAL1, SH3GLB2, RDH13, SLC15A1, LAMA3, FADS2, FADS1, SCRN2, GRHL3, CST3, OASL, MYO5C, HLA-DRA, HYAL1, RASSF7, PPT1, FKBP15, MEGF9, TRIM14, ATP9A, PTPN21, PCED1B, NMI, IFIT3, RIPK4, SLC16A14, CCDC8, ATP6V1B2, DOK7, PIK3CG, CBLN3, CIITA, TNFAIP2, RGS16, GIMAP6, ZNF219, ACSL5, SIPA1, ARHGEF16, ASIC4, MFAP3L, CORO7, HDAC5, GPM6B, WNT11, ADGRL2, PECR, PARD6B, TYMP, SEMA3F, EMP2, COL9A3, CRIP2, FAM180B, MZB1, PPP1R14C, RAB37, PEDS1, GAL, CRYBG2, RABGAP1L, CRB3, DST, PRR15L, MMAB, TCIRG1, BTN3A2, LMO7, KRT17, OBSL1, SLC46A1, GNG12, UBE2D1, PREX1, APOC1, PTPN13, FBXO27, LIPE, DHCR7, ATP2C2, MMP19, DAPL1, DENND1B, PACC1, AKAP7, TARP, PAK1, ST8SIA1, B3GNT5, SLC52A1, SLC7A7, RAB27B, RAB38, ATF5, TNNT1, TRAF3IP3, UNG, CTSV, TYR, SLC2A5, CARD14, CARD6, PLEKHN1, DENND1C, ISM1, TOM1L1, ZNF658, TCL1A, GAS1, LRP11, NABP1, PARP9, DENND2D, DOCK10, MALL, CD4, SIGLEC15, LYNX1, IL27RA, PLEKHA5, CD79A, RFTN1, PLAUR, CCDC120, AIF1L, TST, MAP3K6, DOK3, LGMN, BASP1, UBA7, DGCR2, CD24, ZC3HAV1L, CKB, GM2A, TRPM2, DLG3, IL17D, HENMT1, HLA-B, HLA-DPA1, SEPTIN6, RARRES1, PRXL2B, C2CD2, GPRIN2, IRX5, SHMT1, PARD6G, HSD17B11, PVRIG, MTURN, TBXAS1, HLA-DOA, SLC20A1, AXIN2, NCKAP1, RERG, NEK6, SIRAL2, MVK, AOC3, BLMH, GPR87, GDPD3, GAA, EPHB6, TRIM45, CDC42SE2, ARHGEF19, HLA-F, LY96, JAML, CNKSR1, P2RX4, EVI2A, HLA-DQB1, IL32, KIF26A, CD302, MSMO1, SELPLG, FAXDC2, ANO1, ST8SIA4, S100A16, MAB21L4, CD2, IFI35, PSMB9, ZYX, ENDOD1, KDF1, DISC1, ZNF185, NLRC3, ALDH3A2, TUFT1, ISG20, STAC3, TIGAR, IRX4, NUP210, BHLHE41, ADSS1, GBP4, DCT, HHEX, DAB2IP, ITGAL, EPHA4, ATM, MMP14, CGN, TMEM45A, PLEKHG2, BATF, CLMB, AJUBA, TMEM176A, ECHDC2, TPPP3, CAV2, CXADR, TCP11L1, GMIP, SMCHD1, TNNC1, EPPK1, MTHFD2, EVL, ITGA4, KLRG1, BMP2K, ARHGEF5, CARD8, CIMAP1B, OSBPL7, CTSB, GPR160, SLC35F2, GZMB, LRATD1, ERAP2, KCNE3, NLRP3, TNFRSF8, GABRE, FGD3, CMTM3, CYB5A, ENTREP1, SPACA9, CYP27C1, PAG1, KIF17, ACP5, E2F3, JUP, RASAL1, TLR2, PRSS3, IDE, L2HGDH, APMAP, TNFRSF10B, FAR2, SPMIP6, HOMER1, ZNF267, MMP1, FHL1, PDLIM2, GP1BB, MAOA, MAN2B1, APCDD1, TRIM22, NR1H3, TMEM254, CXCL16, FGFBP1, CMTM7, SLAMF7, COL4A6, FKBP11, LGALSL, GLB1L, ADGRB1, PARP12, ALDH1A1, SNORC, IGFLR1, SPECC1, MANSC1, GPAM, BRME1, CCDC88A, NRARP, SUSD1, ABLIM1, KRT9, TRAF5, INAVA, TGFB3, DLX5, ETFDH, KCTD1, TSKU, HSD11B2, TRIM7, RGL1, PIM2, PRDX2, SLFN11, RFX5, M6PR, KLF4, PLXND1, PMVK, MEST, GIMAP1, RAB32, IL7R, TPK1, LAMC3, ATL2, NECTIN1, RASGRP3, TMC6, PLPP2, KLHL25, TENT5B, ECHDC3, SCEL, EHBP1L1, MYO1F, ACAD8, TMEM79, GAS6, ZNF793, OTULINL, EGFR, RGS19, RNF43, FMNL2, CMPK2, AREG, EPB41L3, ADAM19, GASK1B, EPB41L4B, TAGAP, BICDL2, IRF1, GHR, SEC24D, CD53, SDC4, TBC1D10C, PLEKHO2, IL1RAP, RELT, ME1, OVOL1, ACOT1, SLC6A6, OPLAH, TMEM229B, EPHX3, VAC14, ITGA7, SH3D19, BCAT2, CPNE5, BID, TYSND1, TAPBP, DENND3, PPP2R3A, TMSB4X, KRT83, HMGCR, WNK2, CYBA, CNOT12, HCST, STAT1, CTAGE4, FA2H, PTPN6, FCGR2A, PTPRF, SOWAHD, FHOD3, GAREM1, MARCHF3, DNASE1L1, KRT6C, PRXL2C, ARHGEF26, CD3D, ADCY7, ADAM10, GPNMB, TNFRSF25, ARHGAP22, HBG1, TNS3, ICAM3, CARD10, GK, IRF7, ROCK1, VSIG10, CITED4, FCER1G, ORAI2, COTL1, S100A2, NPC2, TTYH1, TCF7, CFAP70, LY86, RORA, TPD52, CLDN3, FAM234B, PSMB10, SP140, SDC1, ATP11C, TM7SF2, TRANK1, IPPK, LMNB1, RAB25, PAK6, ALDH3B1, ARHGEF37, ANXA2R, SULT2B1, EFNB2, C1QTNF12, MEIS1, HADH, MR1, HBQ1, CMTM8, CYP4F8, BMP4, CLMP, CRABP1, ELMO1, DRD4, KIFC2, GATA3, SERPINB5, SERPINB1, VOPP1, ATF7IP2, ARHGAP25, TMIGD2, FCN1, KRT6A, PHTF1, GIMAP4, IGF2, SH2B3, PPP1R13B, KLK5, MBOAT2, HOXA9, TMEM35B, STAP2, ACTB, CSTA, ESRP1, AFDN, VAV1, ARHGDIB, ACACA, ARHGAP9, PCP4, FDFT1, LRRC8C, TNNI2, STAT2, LAP3, ALDH3A1, ARID5A, MT1F, ARHGAP32, P2RY2, SP100, TXNDC5, NDST1, GBP3, RHOG, NECAP2, STING1, CTSH, PRKCB, CAP1, RHOV, MPP1, KANK1, CREB3L4, CKMT1A, CHN1, PGAP2, ZNFX1, NPNT, SH2D4A, C1orf54, FMNL1, CCDC3, ZDHHC11, ARHGAP15, CYB5R2, DHCR24, TNFRSF14, GYG1, PTPN14, GPR68, CCDC88B, COBL, CTSO, TCEAL2, CASZ1, FHL2, NDFIP2, EN1, GMFG, IFI44L, LPXN, LPIN3, FOXN2, FJX1, SMO, TMEM176B, STARD3NL, ANGPTL4, CALHM6, TACSTD2, SLA, SFN, SH2D2A, PITPNM3, TENT5C, KRT10, PLAAT4, MACROD1, LAMP3, INPP4B, HOOK2, SPNS3, ARHGEF28, PARD3, CAV1, SOCS3, PAWR, EPCAM, P3H2, KLHL5, IGLL1, AMOTL1, BCAT1, FNBP1, PLEKHB2, ACAT2, POU3F1, PRSS8, NR2F6, SPATA13, SRRM3, NTNG2, BTN2A2, PGRMC1, BCL7A, MFSD2A, CASP1, AMOTL2, NNAT, PLEKHH3, ANKRD44, ALOX5AP, DOK1, LTB, FGFR2, THY1, PLA2G12A, HOXA5, GTF2IRD1, ENSA, TET1, AP1M2, RPS6KA1, LAMB3, TMEM237, GCA, FAM78A, P2RY8, SEMA3D, SCML4, RNF213, SERPINA3, GRN, FBXO6, FXYD3, IGSF9, POSTN, ADAM8, SLC36A1, ARHGAP44, ERBB3, ZNF395, DEGS2, TNS4, CLDN1, BST2, NLRC5, ADGRG1, MYBL1, ZEB2, FXYD5, SCD5, PLS3, PRSS2, C1S, TFCP2L1, MTMR11, CELF2, LYN, CEP85L, FAM131A, B3GNT7, TCFL5, PHLDA2, DQX1, ANXA3, CYB5R4, TLCD1, FCHSD2, TUBB2A, ADAP1, JMJD7, ATP6V0A4, PPP1R16B, ADAP2, AHNAK2, HOMER2, BCL3, FNBP1L, NAAA, HSPB8, PGAP4, ELMO3, PLCB2, CSGALNACT2, RAB31, PIK3C2B, SECTM1, GIT2, MUC1, RELB, IFI27, PLCG2, CTSD, RAC2, IL10RA, KRT14, ITGB2, PLXNB1, PSAT1, DOCK6, S100A3, PTPN18, RASAL3, CNN1, GCNT1, LTB4R, IRF5, SEMA4C, HLA-DMA, DTX3L, PCDHB14, MAFA, PDGFA, ATP8B1, OAS3, KCNMB4, TOR3A, IFNLR1, C1R, VAMP5, PGGHG, G0S2, DDR1, KCNK1, CRAT, CD109, RILPL2, LAMC2, TPP1, NOL3, ITGB4, MAP7, EPN3, SFRP1, CD47, HEXB, ID4, AKT3, SLC25A23, C1orf21, TEP1, SRGN, FBXO17, PGAP6, AKR1C1, DLL1, RAB8B, IL4I1, KCNJ14, UBIAD1, HLA-C, RUNX1, ATG7, BCL11A, MST1, MYO7A, PTGER2, SIGIRR, SACK1H, IFI16, GJB2, WNT3, PPT2, SYTL3, RASSF4, CD27, NUMA1, TGM1, ACP2, TNFSF10, BNC1, IL20RB, VMA21, BMF, CEP170B, FOXQ1, CNTRL, MATN2, PPP1R3C, PTPRZ1, APOL2, DVL1, NSDHL, LRATD2, SERHL2, ARL4C, ASAP3, CERS4, CAMKK1, ANK3, CRLF1, PNPLA2, HLA-DOB, SLC17A9, WIPF1, SMPDL3A, CGAS, RESF1, SLC27A4, UGT1A6, SELENOW, FMNL3, BIRC3, LGALS9C, GSTM3, OVOL2, CYBB, UCN2, PKIA, GSTO1, PHGDH, SLC6A9, MGAT4A, LARGE2, MPST, HLA-A, RHBDL2, CIAO2A, TLE2, C3AR1, SYTL1, OSCAR, CD68, MTFP1, VIPR1, CCDC167, AKR1B10, ULK4, PTGER4, CD300E, CDCA7, ABCA12, SDR42E1, HEBP2, GRK6, PIP4K2A, KCTD15, TSPAN10, AGPS, ZNF462, MLANA, GPT2, SMAP2, AGTPBP1, AACS, HSD17B1, EGFL8, HNMT, NFIB, IFITM1, ALPK1, F2RL1, AADACL3, CHMP4C, LCK, ZNF101, APBB1IP, PGRMC2, ZMYND15, ICAM1, EMP3, INSYN1, FZD6, DAB2, ANXA6, ACAD9, GCH1, PPP1R18, BLM, MAPKBP1, STEAP3, FTH1, DNAJA4, OAS2, ITGB8, DPH3, JAG2, ATP6V1C1, SYNGR3, FBLN1, SLPI, RASGRP2, BAIAP2, DNAJB2, FAM174A, ATL1, CELSR2, SP5, SLC1A3, PDE4DIP, NHSL3, LITAF, HCN3, BTBD3, STK4, EPN2, LGALS9, STK10, EPHX2, EML2, ABHD17C, DLG5, NSG1, SP110, EPS8L2, MID2, SMAGP, DGAT2, NUAK1, CCDC88C, TAP1, GPSM1, TIMP1, SPOCK2, TFAP2C, TECR, THRA, RAD51AP1, IFIT2, SRD5A1, ZSCAN18, WFDC3, MICAL1, RAB17, CPVL, DAG1, SNX21, MMP28, B2M, SEMA3B, PTPRN2, SLC29A3, LHFPL2, CIDEC, MAP3K9, TACC2, PEX11A, HLA-G, LGR4, MET, HRAS, HLA-DRB3, TMEM40, HCLS1, ACOT9, JAK2, RAB40C, RIMBP3, IFNAR2, LCE1A, HAPLN3, LRIG3, TMSB10, HOOK1, BSPRY, HLA-E, CD37, IFIT5, GLA, WARS1, CEP55, SPI1, OTX1, ZNRF3, IL1B, APOBEC3F, AOPEP, FBXO36, HLA-DMB, PPM1M, PSME2, MGST1, PCDHB11, TMEM125, MCUB, FGR, CKLF, SKAP1, DUSP14, GLTP, HIP1R, MYEOV, ALOX5, SYNGR1, GNAI2, SACK1D, IL15, ANO9, PDE8B, SNX10, PXMP4, NFKBIE, ANKH, ARRB2, XAF1, SLC19A2, ST3GAL1, RAB27A, ARHGAP5, TRPV2, NCF1, UBE2J1, GPSM3, KCNMA1, BRI3BP, ARHGAP45, STOX2, JCHAIN, LSS, ARHGEF4, ACTG2, ABTB3, TBC1D31, PDE4B, SUSD2, WWC1, AIF1, LY6G6D, RNF130, SLC9A7, CTTN, AQP3, LRRC1, ATP7A, SCAMP5, C16orf54, CACNB3, CYFIP2, TUBA4A, SPRR1A, CCL2, IGF2BP3, RAC3, SLC6A8, CTNND2, ELOVL4, RHOH, NCEH1, GPC6, IFI44, CYP2J2, GLIS1, MX2, RFX2, TMEM63C, RAB33A, CD83, ZDHHC9, HYKK, CD33, NEBL, ANXA9, CTSZ, GRAMD1C, IFNAR1, IMPA2, ANXA8L1, TNFRSF6B, ANGEL1, DHRS11, CYSRT1, FUOM, MCTP1, CELSR1, PCOLCE2, CCDC85C, TLCD3A, INHBB, ADGRG6, CBLB, KRT15, UNC5B, ITGA11, STK17B, FKBP5, MVP, SRC, PTPN7, PTPRE, DSP, ICAM2, MIA2, CYTIP, TYRO3, GRHL2, PNPLA3, SLC25A19, IGLL5, RHOD, TEAD3, ZFYVE16, AHDC1, TMEM97, SH3BGRL2, KLK1, KRT86, FGFR3, KLK6, PTK6, ZNF750, NDC80, LTA4H, FUCA1, MYLK, SMCO4, FBXL16, PTX3, LDHD, PALM, FTL, SERTAD4, GIMAP5, UCP2, VSIG10L, LOXL3, SH3TC1, S1PR4, JAK3, IL17RA, RTP4, STAMBPL1, SLC2A6, MANBA, FHIP1A, FASN, CTNND1, CYRIB, PLEKHA2, EPHB3, CMTM4, C17orf107, MCF2L, SIRPA, BAIAP2L1, HSPA2, A1BG, PRXL2A, SLC7A11, CPPED1, GNS, HR, SLF1, TBC1D9, PXMP2, APH1B, ABHD3, CHIT1, RIN1, HACD4, NTRK3, TMEM61, MSN, COBLL1, TLR4, SPIB, MPZL2, P2RY6, ERBB2, PIGZ, MAPK13, CD40LG, PTPRJ, FANCE, LYPD3, SP6, PPP1R13L, ME2
